Paper: PMC10854715
Source: Rummagene, which extracts columns of genes from supplementary tables. Genes are given as human symbols even where the study used another organism, and not in the table's order.

Column: cancers-16-00584.nxml-Table_1-Gene
Genes (5): SDHA, SDHAF2, SDHB, SDHC, SDHD
